Gene lists read by software from the paper's tables and supplementary files (Rummagene). Names were converted to human gene symbols, whatever the organism studied; row order is not kept.

Genes (7): LAG3, CTLA4, PRKDC, CD274, HAVCR2, GAPDH, EIF4A3
Column: 12943_2023_1883_MOESM1_ESM.docx-1-Name
Caption: We made use of fluorescent probes to detect the distribution of hsa_circ_0**1**  Additional file 1: Supplementary Table 1. Detailed information of 21 Gastric cancer cases of tissue microarray. Supplementary Table 2. The primers were used for quantitative reverse transcription-PCR (QRT-PCR). Supplementary Table 3. The antibodies were used for Western blot and co-immunoprecipitation. Supplementary Table 4. SiRNAs & shRNA were used for circRNA knockdown. Supplementary Table 5. All the antibodies used for flow cytometry were purchased from BioLegend. Supplementary Figure 1. (a) TCGA database analysis of patient survival Under high/low expression of miR-375. (b) TCGA database analysis of patient survival Under high/low expression of PRKDC. Supplementary Figure 2. GO analysis and KEGG analysis of gene chips overexpressed in miR-375. Supplementary Figure 3. (a) Original photo of tumor in tumor bearing mice overexpressing or knocking down hsa_circ_0136666. (b) Comparison of tumor weight in tumor bearing mice, n=6. (c) Differential expression of IFN-γ in tumor regions of tumor bearing mice, n=4. (d) Differential expression of IL-6 in tumor regions of tumor bearing mice, n=4. (e) Differential expression of TGF-β in tumor regions of tumor bearing mice, n=4. (f) IHC staining of tumor sections in tumor bearing mice, five visual field ranges were randomly selected for quantification. Data are presented as the mean ± SD, Student's t-test was used. *P<0.05, **P<0.01, ***P<0.001. Supplementary Figure 4. (a) QRT-PCR was used to detect mRNA levels of immune checkpoint in MKN-45 cell overexpressing hsa_circ_0136666. (b) QRT-PCR was used to detect mRNA levels of immune checkpoint in MKN-45 cell with knockdown of hsa_circ_0136666. (c) QRT-PCR was used to detect mRNA levels of immune checkpoint in AGS cell overexpressing hsa_circ_0136666. (d) QRT-PCR was used to detect mRNA levels of immune checkpoint in AGS cell with knockdown of hsa_circ_0136666. Data are presented as the mean ± SD, n=3, Student's t-test was used, *P<0.05, **P<0.01, ***P<0.001. (e-h) Quantification diagram of Western blot in Fig 2l-m. *P<0.05, ***P<0.001. Supplementary Figure 5. (a) QRT-PCR detection was used to detect a positive correlation between hsa_circ_0136666 and PRKDC expression in AGS cell. (b) QRT-PCR detection was used to detect a positive correlation between hsa_circ_0136666 and PRKDC expression in MKN-45 cell. (c) QRT-PCR detection was used to detect a negative correlation between miR-375 and PRKDC expression in AGS cell. (d) QRT-PCR detection was used to detect a negative correlation between miR-375 and PRKDC expression in MKN-45 cell. (e) RIP experiment was used to verify that hsa_circ_0136666 exerts sponge function. (f) RIP experiment was used to verify the combination of miR-375 and PRKDC. Data are presented as the mean ± SD, n=3, Student's t-test was used, *P<0.05, **P<0.01, ***P<0.001,****P<0.0001. (g-j) Quantification diagram of Western blot in Fig 5f, *P<0.05, **P<0.01, ***P<0.00 [...]

Paper: PMC10718020
